Paper: PMC9778100
Source: Rummagene, which extracts columns of genes from supplementary tables. Genes are given as human symbols even where the study used another organism, and not in the table's order.

Column: genes-13-02412.nxml--Gene_Symbol
Caption: Among the top 15 genes involved in the identified pathways are those described in **Table 1**  Top 15 DEGs overlapped among DKD and COVID-19 pathwaysC3CASP1CCL2CFBCXCL10CXCL8IFNAR2IRF7ISG15JAK1MX1OAS1STAT1TLR2TLR7
Genes (15): C3, CASP1, CCL2, CFB, CXCL10, CXCL8, IFNAR2, IRF7, ISG15, JAK1, MX1, OAS1, STAT1, TLR2, TLR7
